Source: Rummagene, which extracts columns of genes from supplementary tables. Genes are given as human symbols even where the study used another organism, and not in the table's order.

Genes (1016): AAAS, AAMP, ABCD2, ABCE1, ABCF1, ABT1, ACAA1, ACACA, ACLY, ACOT7, ACTA1, ADAR, ADK, ADNP, ADRM1, AGAP3, AGL, AHCTF1, AHCY, AHSA1, AIFM1, AIP, AKAP9, ALDH18A1, ALDOA, ALDOC, ALYREF, AMOT, ANLN, ANXA11, ANXA5, ANXA6, AP3B1, APEX1, APEX2, API5, APTX, AQR, ARF3, ARF4, ARID2, ARIH2, ARL3, ARMC6, ARMC8, ARPC4, ASF1B, ASNS, ATAD2, ATAD5, ATF7IP, ATM, ATP5PO, ATR, ATRIP, ATRX, ATXN10, AUNIP, AURKB, BAG5, BAG6, BANF1, BARD1, BAZ1A, BAZ1B, BAZ2A, BCAS2, BCCIP, BCOR, BEND3, BLM, BMS1, BOLA2, BOP1, BPNT1, BPTF, BRAT1, BRCA1, BRCA2, BRD1, BRD2, BRD3, BRD4, BRIP1, BROX, BRPF1, BTAF1, BUB3, BUD23, BUD31, BZW1, BZW2, C1QBP, C9orf78, CAB39, CAND1, CAND2, CAPZB, CASP7, CBR1, CBS, CBX1, CBX2, CBX3, CBX5, CBX8, CCAR1, CCAR2, CCDC6, CCN6, CCNA2, CCNH, CCT6A, CDC27, CDC37, CDC45, CDC5L, CDC7, CDC73, CDCA2, CDCA5, CDK1, CDK19, CDK2, CDK4, CDK5, CDK7, CDX2, CDYL, CELF1, CENPB, CENPC, CENPF, CENPQ, CENPT, CENPV, CFDP1, CHAF1A, CHAF1B, CHD1, CHD1L, CHD2, CHD4, CHD7, CHD8, CHEK1, CHEK2, CHERP, CHTOP, CKAP5, CKS1B, CLIC1, CLSPN, CMTR1, COIL, COPA, COPB1, COPS4, COPS5, COPS6, COPS7A, COPS8, CPNE1, CPNE3, CPSF1, CPSF2, CPSF6, CPSF7, CREB1, CRKL, CROCC, CSE1L, CSN2, CSNK2B, CSTF3, CTBP1, CTBP2, CTCF, CTDP1, CTH, CTR9, CTSV, CUL1, CUL2, CUL3, CUL4A, CUL4B, CUL5, CUTA, CUTC, CUX1, CWC22, CWC27, CWF19L1, CZIB, DAXX, DCAF1, DCPS, DCTN2, DCUN1D5, DDB1, DDI2, DDOST, DDX1, DDX10, DDX17, DDX18, DDX21, DDX23, DDX25, DDX27, DDX3X, DDX41, DDX42, DDX46, DDX47, DDX49, DDX5, DDX50, DDX52, DDX54, DDX55, DDX56, DDX59, DDX6, DEK, DFFA, DHX15, DHX16, DHX30, DHX34, DHX36, DHX37, DHX38, DHX40, DHX8, DHX9, DIDO1, DIS3, DKC1, DLX2, DMAP1, DNM1L, DNMT1, DPH5, DRC5, DRG1, DSCC1, DSG1, DTL, DUS2, DUS3L, DUT, EBNA1BP2, ECH1, ECPAS, ECT2, EDC4, EDF1, EED, EEF1A1, EEF1B2, EEF1D, EEF1G, EEF2, EHMT1, EHMT2, EIF2A, EIF3A, EIF3B, EIF3C, EIF3D, EIF3E, EIF3F, EIF3G, EIF3I, EIF3L, ELAVL1, ELF2, ELL, ELP2, EMD, EMG1, ENY2, EP400, ERCC1, ERCC2, ERCC4, ERCC6, ERH, ESCO2, ESF1, ESS2, EWSR1, EXO1, EYA3, EYA4, FABP5, FAF1, FANCI, FANCM, FAS, FBXO22, FBXO3, FDPS, FEN1, FHL1, FKBP4, FKBP5, FLII, FLNA, FLNB, FOXC1, FOXK1, FOXP1, FSCN1, FTO, FUBP1, FUBP3, FUS, G3BP1, GALK1, GCFC2, GCN1, GFM1, GINS3, GINS4, GIPC1, GLOD4, GLRX3, GLYR1, GMPPB, GNE, GNL3, GNL3L, GNPNAT1, GPKOW, GRB2, GRWD1, GSTP1, GTF2B, GTF2I, GTPBP4, GTSE1, H1-0, H1-10, H2AC25, H2AX, H2AZ1, H2BC12L, HADHB, HARS1, HAT1, HAUS6, HCFC1, HDAC1, HDAC2, HDGF, HEBP2, HELLS, HIC2, HINT1, HIRA, HK1, HLTF, HM13, HMCES, HMGB1, HMGB2, HMGB3, HMGN1, HMGN2, HMGN5, HNRNPC, HNRNPD, HNRNPF, HNRNPK, HNRNPL, HNRNPM, HNRNPR, HNRNPU, HPRT1, HSD17B10, HSPA9, HUS1, HUWE1, IDE, IDI1, ILF2, ILF3, ILKAP, IMP3, INTS10, INTS12, INTS7, INTS9, IPO4, IPO5, IPO7, IPO8, IPO9, IRS4, ISOC1, ITGAM, IWS1, KAT7, KDM1A, KDM1B, KDM2A, KDM3A, KDM3B, KHSRP, KIF22, KIF23, KIF2A, KIF2C, KIF4A, KIFC1, KIN, KLF16, KMT2A, KPNB1, KRI1, KRR1, LARP7, LAS1L, LDHA, LDHB, LIN54, LMNA, LMNB1, LMNB2, LRWD1, LSM3, LUC7L, MAGOHB, MAP4, MASTL, MAT2B, MATR3, MAU2, MAZ, MBD1, MBD3, MCM10, MCM2, MCM3, MCM4, MCM5, MCM6, MCM7, MCM8, MCM9, MCMBP, MDC1, MDN1, MECP2, MED17, MED20, MED23, MED24, MED27, MEN1, MFAP1, MIF, MLH1, MMS19, MNX1, MOB1B, MORC2, MORC3, MRE11, MRGBP, MRI1, MRTO4, MSH2, MSH3, MSH6, MSL1, MT-CO2, MT-CYB, MTA1, MTA2, MTAP, MTF2, MTPN, MTREX, MUTYH, MYEF2, MYH10, MYH9, MYO6, NAA50, NACA, NACC1, NAMPT, NASP, NAT10, NBN, NCBP1, NCOA5, NCOR1, NEDD8, NELFA, NELFB, NELFE, NHP2, NIPBL, NLE1, NME2, NME7, NOC4L, NOL11, NOL7, NOLC1, NOM1, NONO, NOP10, NOP14, NOP2, NOP56, NOP58, NOP9, NOSIP, NPLOC4, NPM1, NR2C2, NRF1, NSD1, NSD2, NSD3, NSL1, NSMCE3, NSMCE4A, NSUN2, NSUN5, NTPCR, NUB1, NUCKS1, NUDC, NUDT21, NUDT5, NUMA1, NUP35, NUP43, NUP50, NUP54, NUP58, NUP93, NUP98, NUSAP1, NVL, NXF1, NXN, OAT, OGT, ORC2, ORC3, ORC4, ORC5, ORC6, OSGEP, OTUB1, OTX1, P2RX3, PA2G4, PABPC1, PABPC4, PAF1, PARG, PARK7, PARP1, PARP2, PATZ1, PAXX, PBRM1, PCBP1, PCBP2, PCCA, PCLAF, PCNA, PCNP, PDCD11, PDCD4, PDCD5, PDCD6, PDE12, PDIA6, PDS5A, PDS5B, PEBP1, PEF1, PELP1, PFDN2, PFDN5, PGAM1, PGK1, PGM1, PGM2, PGP, PHB1, PHB2, PHC2, PHF14, PHF6, PHF8, PHGDH, PHIP, PIAS1, PIAS2, PIAS3, PIAS4, PIN1, PIN4, PINX1, PIR, PKN2, PKP4, PLK1, PLRG1, PML, PMPCB, PMS1, PNKP, POGK, POGZ, POLDIP3, POLR1C, POLR1E, POLR1G, POLR2A, POLR2B, POLR2G, POLR3A, POLR3B, POLR3C, POLR3E, POLR3F, POP1, PPIA, PPID, PPIH, PPIL1, PPIL2, PPIL4, PPM1D, PPM1G, PPME1, PPP1CA, PPP1R3A, PPP5C, PRC1, PRCC, PRDX1, PRDX2, PRDX3, PRDX4, PRDX5, PRDX6, PRKDC, PRMT1, PRPF19, PRPF3, PRPF31, PRPS1, PSIP1, PSMC3IP, PSMD1, PSMD2, PSMD3, PSMD6, PSMD7, PSMD8, PSME3, PSME3IP1, PSMG1, PSMG2, PSPC1, PTBP1, PTBP2, PTPA, PTPN2, PUF60, PUS7, PUS7L, PWP2, PYCR2, PYGB, PYGL, RAB15, RAC1, RACK1, RAD18, RAD21, RAD50, RAD54L2, RAD9A, RADX, RAI1, RALY, RAN, RB1, RBBP4, RBBP5, RBBP7, RBBP8, RBM10, RBM12, RBM14, RBM15, RBM23, RBM25, RBM26, RBM27, RBM28, RBM3, RBM39, RBM4, RBM8A, RBMX, RBP2, RBPJ, RCC1, RCC2, RCL1, RCOR1, RECQL5, REV1, REV3L, RFC1, RFC2, RFC3, RFC4, RFC5, RGS11, RHOA, RIF1, RIOX2, RMI1, RNF20, RNF40, RO60, RPA1, RPN1, RPP30, RPP38, RPRD2, RREB1, RRP1, RRP12, RRP15, RRP1B, RRS1, RSF1, RTCA, RTCB, RTF1, RTRAF, RXRB, SAAL1, SAE1, SAFB, SAFB2, SALL2, SAMD1, SAMM50, SAP18, SAR1A, SARNP, SART3, SATB1, SATB2, SBDS, SBNO1, SCAF4, SCAF8, SCLT1, SCML2, SENP3, SENP6, SET, SETX, SF3A1, SF3A2, SF3A3, SF3B1, SF3B2, SF3B3, SF3B6, SFPQ, SHOC2, SHPRH, SIN3A, SIX2, SKIC8, SKP1, SKP2, SLF1, SLF2, SLIRP, SLX4, SMARCB1, SMC1A, SMC1B, SMC2, SMC3, SMC4, SMC5, SMC6, SMNDC1, SMU1, SMYD5, SND1, SNRPA, SNRPD1, SNRPD2, SNRPD3, SNW1, SNX2, SP1, SPAG1, SPEN, SPIN1, SPRTN, SPTLC2, SRBD1, SRCAP, SRP14, SRP68, SRRM1, SRRM2, SRRT, SRSF1, SRSF2, SRSF3, SRSF5, SRSF7, SRSF9, SSBP1, SSRP1, STAG1, STAG2, STAT3, STIP1, STMN1, STRAP, STRBP, STUB1, SUMO1, SUMO2, SUMO3, SUPT4H1, SUPT5H, SUPT6H, SUZ12, SYMPK, TAF15, TAF5L, TAF6, TASOR, TBCB, TBCD, TBCE, TBL3, TBPL1, TCEA1, TCF20, TDRD3, TEAD1, TEAD4, TELO2, TERF2, TEX10, TFAM, TFAP4, TGM3, THOC2, THOC3, THOC6, THOP1, THYN1, TIA1, TICRR, TIPIN, TKFC, TKT, TLE3, TLK1, TLK2, TLN1, TMA16, TMA7, TNPO1, TNPO3, TOE1, TONSL, TOP1, TOP2A, TOP2B, TOP3A, TOX4, TP53, TP53RK, TPMT, TPR, TPRKB, TPT1, TPX2, TRA2A, TRA2B, TRAIP, TRAP1, TRIM24, TRIM28, TRIP12, TRIR, TRMT1, TRMT1L, TRMT6, TRMT61A, TRRAP, TRUB1, TSEN34, TSNAX, TSR1, TTC4, TUFM, TXLNA, TXNL1, TXNRD1, U2AF1, U2AF2, U2SURP, UAP1, UBA1, UBA3, UBC, UBE2C, UBE2I, UBE2K, UBE2M, UBE2T, UBL4A, UBL5, UBP1, UBQLN2, UBR5, UBR7, UBTF, UBXN1, UBXN7, UCHL1, UCHL5, UFC1, UFD1, UGDH, UHRF1, UHRF2, UIMC1, UNG, UPF1, URB2, UTP11, UTP25, UTP4, VBP1, VCL, VPS35, VPS4A, VRK1, WAPL, WDHD1, WDR26, WDR3, WDR36, WDR43, WDR48, WDR5, WDR55, WDR70, WDR74, WDR76, WDR82, WIZ, WRN, XAB2, XPC, XPO1, XPO5, XPO6, XPO7, XPOT, XRCC1, XRCC3, XRCC4, XRCC5, XRCC6, XRN2, YLPM1, ZC3H4, ZFP91, ZFR, ZGPAT, ZMAT2, ZMYM1, ZMYM2, ZMYM3, ZMYM4, ZNF22, ZNF24, ZNF3, ZNF35, ZNF48, ZNF7, ZNF79, ZPR1
Column: EMS198630-supplement-Supplemental_Table_1.xlsx-Sheet1-Entry_Name

Genes (16): FLG2, HRNR, KRT1, KRT10, KRT14, KRT16, KRT17, KRT2, KRT4, KRT5, KRT6A, KRT77, KRT78, KRT84, KRT9, PRSS1
Column: EMS198630-supplement-Supplemental_Table_2.xlsx-Repeat1_WT-Heavy_KO-Light-Gene_names

Genes (18): FLG2, HRNR, KRT1, KRT10, KRT14, KRT17, KRT2, KRT20, KRT33B, KRT36, KRT5, KRT75, KRT77, KRT78, KRT82, KRT85, KRT9, PRSS1
Column: EMS198630-supplement-Supplemental_Table_2.xlsx-Repeat2_WT-Light_KO-Heavy-Gene_names

Paper: PMC11366124
